Paper: PMC7410919
Source: Rummagene, which extracts columns of genes from supplementary tables. Genes are given as human symbols even where the study used another organism, and not in the table's order.

Column: fmed-07-00352.nxml--TLR
Caption: PAMPs (pathogen-associated molecules) and DAMPs (self-molecules) that activate the different TLRs is shown in **Table 1**  Ligands for various toll like receptorsTLR1TLR2TLR3TLR4TLR5TLR6TLR7TLR8TLR9TLR10
Genes (10): TLR5, TLR6, TLR1, TLR4, TLR7, TLR8, TLR3, TLR10, TLR2, TLR9
